Gene lists read by software from the paper's tables and supplementary files (Rummagene). Names were converted to human gene symbols, whatever the organism studied; row order is not kept.

Genes (18): BST2, CD274, CDCA7, CITED2, DDX5, FGFRL1, HK2, HNRNPK, MACC1, MCL1, NHSL3, NUAK2, RAB3D, SMAD6, TPD52, TWF1, USP21, WEE1
Column: KBIE_13_2067292.nxml--Protein
Caption: inhibit the expression of messenger RNAs (mRNAs) by sponging miRNAs [25]. As shown in **Table 2**  Functions and mechanisms of FGD5-AS1 in different cancer cell lines-CITED2SMAD6TWF1FGFRL1WEE1DDX5MACC1PD‑L1CDCA7HK2TPD52HNRNPKβ-catenin,cyclinD1RAB3DNUAK2BST2PD-L1MCL1USP21SEPT2KIAA1522

Paper: PMC9208527
